Paper: PMC11533148
Source: Rummagene, which extracts columns of genes from supplementary tables. Genes are given as human symbols even where the study used another organism, and not in the table's order.

Column: fvets-11-1465389.nxml-Table_2-Hub_gene
Genes (9): BIRC6, COL5A1, LARS1, OLFML2A, P3H3, PAK2, PITPNM2, PKD2, SOX13
